Paper: PMC9357946
Source: Rummagene, which extracts columns of genes from supplementary tables. Genes are given as human symbols even where the study used another organism, and not in the table's order.

Column: Table_2.xlsx-mRNA-Unnamed_3
Caption: Click here for additional data file
Genes (183): ALDH8A1, COL2A1, ZNF69, NFYC, SLC22A31, PEX10, HOXC11, CHCHD6, DTNA, SNX1, ULBP2, SHC3, GRHL2, HBE1, MPC2, GJC2, PDS5A, DBP, EXOC7, IL1RAP, SMAD4, RFX5, CNN2, MACROD2, MAPKAPK3, CD68, DAP3, USP1, PRDM11, PDZD11, DNAJC8, COMMD1, OTUB1, GAMT, FNDC4, ATRX, CHMP2B, SQSTM1, BCHE, TPGS2, YIPF2, ARL1, SAP30, CCT7, RBMX, EMC2, DYDC2, SMARCA4, P4HA2, RAD51C, FAM124B, TMEM45B, MRPL11, TCEA1, CCDC186, IFT20, TM9SF1, CSNK1A1, HSBP1, MACROH2A1, RFNG, BOD1, CAPG, ZNF579, HDHD5, B4GALT2, DEFB105B, PAFAH1B1, ZNF691, FBL, PARL, GHDC, GLT8D1, VPS13A, ZNF438, SLC15A3, EMC4, NCAPH2, FZD1, PDLIM4, KRTAP19-1, CEP120, IL19, LZIC, TIAM1, AMT, ADGRG2, NLN, UBAP2L, PPP1R3F, LTBP2, NECTIN3, MPG, CD163, OR51F1, C3AR1, SMCO4, RCAN2, NXT1, BRME1, PARP12, MRPS6, DAO, SLC46A3, RBP7, RSU1, ERP44, ARL6IP6, FN1, F8A1, TAF4, TXNDC17, NMB, HERPUD1, NFU1, MRPS24, TUBB3, KPNA2, OCIAD1, LTAP1, SPEG, CHIT1, HCFC1, VMA12, ADAMTS14, OR2M3, TXNDC9, NRG4, ABHD12, NDN, ARTN, PKN1, GPRC5A, TUFM, H3C15, WDR81, TNFSF11, PGBD5, ECE1, ACBD6, BBLN, SNF8, ANAPC13, CDK5RAP2, OMD, RTCB, GPR22, RBPJ, MRPS7, EIF4EBP1, RAMP2, CSTPP1, CHMP3, PLEK2, STX7, MTAP, WIPI2, ATP6V0E2, AGO3, SLC4A7, SMIM11, HIBCH, AHCY, CHD3, ABHD3, PDZD9, HOMER1, GTF2I, SCRN3, RRH, BTG3, POLR2C, ETFB, MNAT1, EIF4G2, UROS, DHX40, ITM2C, AMIGO1, TIA1, OLAH, HOXA3, HNRNPA3

Column: Table_1.xlsx-mRNA-Unnamed_3
Caption: Click here for additional data file
Genes (1707): ENO1, CCT7, RPL6, ELF1, ZBTB42, CNRIP1, GGTLC2, CNOT3, UBE2D2, PPP1R42, GAGE13, FOXK1, SERBP1, MPP1, MTCH2, HS3ST1, MACROH2A1, FTHL17, SMPDL3B, TRIM13, IRF3, JAKMIP2, ELOA, ADI1, GLIPR2, ZNF622, HNRNPA3, COX6A1, GOLPH3, SHC1, BATF3, AHI1, COPS8, HIKESHI, MARCHF6, FSAF1, MCAM, TAF13, MAPK14, SOD2, PAFAH1B2, FASLG, FCGR2B, RIDA, SMTNL2, TXNRD2, SBDS, TUFT1, ARPC5L, S100B, MTHFS, DOT1L, ETNK1, MTX1, CALD1, WDR12, DEK, MAD2L1, SP100, LGALS14, PPP6C, STMP1, RIOK2, PMS1, ORMDL1, HNRNPD, MOV10L1, CFDP1, PBDC1, CTNND1, SMIM3, COX19, ZC3H11A, ODC1, HNRNPA2B1, BPIFB2, PPP2R2B, ZNG1E, ZFX, MCTS1, PWP1, PSMB5, LETM1, AIF1, JPT1, RPL18A, MARK1, BNIP2, ORC4, TUBB2A, TYMS, JKAMP, IFI6, FNTA, VCAN, DIS3L, RPP40, SUSD1, UBQLN4, ATP2B1, OLA1, STMN2, HTRA1, HNRNPH3, TRAPPC2, EML2, OAZ2, CHCHD2, RBM34, HSPA8, GYG1, COMMD8, LOC389831, ARID5A, MTNAP1, ADAMTS8, CEP15, LHX3, SLC2A4RG, RPAP3, BAALC, FDPS, BEX3, TRAP1, SMNDC1, VPS29, POLR1D, TSN, EIF5, ZNF721, PAIP2, LANCL2, COL5A3, HAGH, CLTB, RECQL5, DCTN1, KRR1, MICOS10, UBE2D3, AQP6, CORO1C, H2AC13, TEX30, GPR75-ASB3, UGP2, CENPH, NCBP2, RGS10, PSMD1, ARNT2, HABP4, ING3, VOPP1, SMARCD1, HSBP1, RARS1, SNRNP25, ATIC, ACTL6B, H3C1, SHISA2, ISG15, TMEM230, SMN2, KLHL7, DACH1, PSPC1, MED27, TMEM59, PPID, NICOL1, DDX47, ARAP1, RAB5IF, MYD88, CRY1, PSMG1, POLR2M, EIF4G2, VPS25, FAM3C, KLHL4, CNBP, POLR2C, ENO2, P3H1, SYNCRIP, OS9, ASH2L, ACBD6, RALGDS, KLF3, CNOT2, SNX6, SCO1, SMG8, CA2, ATN1, TWF1, APBB1, TNK2, ABCG4, OSMR, MYG1, PPIL4, TCEA1, SPRR4, DNAJC13, ADTRP, XTBD1, NME1, THRSP, ZNF207, ARMCX1, ZW10, SLC6A8, PPAN, ZSWIM4, CD8A, CCDC92, RALA, IFI44L, MMUT, ANO7, ECHDC1, BEX1, RNF141, WDR44, B9D2, NDFIP1, IFI44, TCEAL2, ZNF146, FDFT1, ATL1, IRX5, PJA2, PNKD, RRP15, RCAN1, HMGN3, STAM2, ABTB1, BPGM, IL13RA1, PNRC2, SLC35G5, ASNS, CDH16, NEU1, FOSB, MORF4L2, SOCS6, KRTAP6-3, PSMA1, MRPS17, ANAPC5, AKTIP, AQP12B, PLA2G4C, UBE2K, GABRB2, OR2A7, MAP1LC3B2, COMMD2, EMC4, UBE2H, CXCR4, NANS, EMC8, PBK, VPS35L, DNTTIP2, GPN1, STT3B, RALBP1, RHOT1, GPRIN3, NRSN1, GPM6B, GPI, UGT2B10, HIGD1A, RNF7, RBBP7, CENPV, PHF19, SRP14, SNX14, TMEM126A, WDR70, B4GALNT2, CSNK1A1, PAPSS1, PYM1, KCMF1, KHDRBS1, MAGI2, MAGEH1, ALOX5, MIEN1, SEPTIN7, DYNLRB1, GRTP1, TCEAL4, FAM220A, U2AF1, DPP8, UBAC1, FUT8, CCDC47, ANKMY2, SART3, MKRN3, MICAL1, VPS35, MRPL15, RNF11, RAP1B, SLC23A2, SETDB1, GRSF1, ZMIZ2, SLC6A9, PML, SIGLEC15, TMEM14A, FCER1G, ZFAND5, NRXN2, MRPL9, PTP4A3, BSPRY, PLCL2, DUSP12, MCUR1, BIRC7, NDUFAF5, ZNF419, TRMT61B, SUMO3, ACP1, UTY, HSPA9, NUP54, SMS, SMARCA2, GPR19, KHK, PIGQ, WASHC2C, LTAP1, ZNF420, TMSB15A, NCAPD2, BOP1, ZNF688, UBXN6, RAB9A, SKA2, TMEM45A, DENND5A, NUP50, MIA3, CIAPIN1, ATP1B4, APOBEC2, DIXDC1, ALDH7A1, CHCHD3, PARD3B, TUBA1A, ZMYM6, CCDC91, EPSTI1, SLAIN1, PIGY, CCDC124, PHYHIPL, TMEM242, IFNLR1, HGSNAT, UBE2E2, YWHAQ, UXS1, PPA2, CNN3, SLC7A2, SLFNL1, HSPD1, ATP6V1F, H1-3, FZD5, IGF2BP2, CDK17, MAP2, KCTD2, IL18, H3C4, CWC27, HTATSF1, MND1, ABITRAM, ATP6V0B, SYPL1, PTHLH, UFC1, COL9A1, PSD3, MAPRE2, SUMO1, PPP3CC, ZNG1A, SYNJ1, ACTG2, SOX2, LMBR1, SCN3B, CCDC34, GNPAT, PRKCI, DCAF13, OAS2, PANK2, MAP2K3, VRK1, BCL2L1, TPMT, CASP1, HDGFL3, VTA1, ATP2C1, CACNA1G, SRP19, ESF1, RTF2, SEZ6L, HSD17B11, NUP107, AKIRIN1, DNAJC2, CDC25C, POC1A, SH3BGRL, ALOXE3, BOLA3, ERLEC1, NREP, TSLIG3B, CCK, C8orf33, PDCL3, JRK, GTF3C2, MCFD2, LRR1, BRK1, ATP6V1D, ESCO1, FGF10, MARCHF8, CSDE1, YTHDF2, CCNI2, IFI35, BCAN, RRM2, RNF8, TSPAN7, DSC3, NPM1, JAKMIP1, IDH3A, EIF2B1, FAM186B, HNRNPU, ATXN10, TPI1, APIP, TMEM150B, UBQLN1, SF3B2, RNF20, NAA20, CD164, MPHOSPH10, NIPBL, PPM1K, AOC3, UBE2V2, GPS2, OSGIN2, PCNA, CRYZL1, NSMAF, CDC37, ZFAND2A, RSF1, CRBN, TNFAIP2, NDUFV1, CALCR, LYSMD2, AKAP4, MADD, RNF10, YIF1B, MSANTD4, CASP12, SELENOF, DNAJC8, TSG101, OMD, CXCL8, ATP6V1G2, KARS1, HMGB2, FILIP1L, GGA1, C2orf80, CFAP119, TMEM238, PSMB2, CAPZA2, NDUFS2, GSPT1, TRAPPC5, RBM7, TMEM91, VPS26A, DNM1L, PELO, MAX, UBE2B, TMEM176A, MORN2, GPBP1, SYTL2, SLC4A3, UPF3A, TASP1, MALL, NGLY1, ERCC3, EFCAB7, TP53AIP1, SEC61G, OSTM1, ZXDB, KLF4, UNC5D, CFAP298, TMED2, GRB14, BTN3A3, AP2M1, NOXO1, RYK, ACTR1A, APOC2, CCT4, PRCP, BLMH, EBNA1BP2, RIMS1, GNL3, LTBP2, EOLA1, CAND1, GNAI3, FOXO3, ATP13A1, RAD17, E2F5, CASP2, TMEM200C, DNAJB11, SRRD, GAPDHS, EID2, PNCK, ABI1, BBS7, NARF, PF4, EIF1, H2AC7, PRDX6, BTBD10, TMEM70, CD99, RBM22, ATP5MF, ADGRG6, TINF2, RAB10, AQR, ACAT2, NONO, POMT1, RBM48, FBXO3, POSTN, C5orf15, SLC7A8, SPRED3, DAPL1, LSM3, OSBPL11, SNAPC3, CACNA1C, PPP3CB, CKS1B, POMZP3, TMCO4, USP14, ARRB1, SLC25A37, CCT5, CSNK1A1L, PCCB, CDK5RAP1, C18orf32, ACYP1, MUC15, LPAR1, XPNPEP1, OR4D11, CKB, IMPDH1, HNRNPK, ADIPOR1, MEP1A, LAPTM4B, TOR1A, BOD1L1, VDAC2, CLDN4, SMIM11, NT5C3A, INTS10, WDR55, GUK1, ETFA, EFHC1, POLE4, DEFB128, HACD4, ZNF567, SSB, DCTN2, PSMC1, PLCD1, SAP30, PRKAA1, PKM, TXNL4A, BIN1, MBD4, NSFL1C, PRMT5, TFG, ARHGAP27, PRKAG2, OR4D2, ME2, TRAPPC13, PCDHB10, CERS1, GLE1, LYNX1, SSRP1, TRA2B, SKIC8, ATXN2, TMEM80, APC2, RAC1, DENR, MFAP1, ZSWIM7, MAP3K1, RHPN1, MZT2A, PSME3IP1, ASAP3, BTG3, PPP2CB, TBK1, MOCS2, STARD3NL, TSTD1, MTREX, NME7, PNMT, NDUFB6, ING1, PITHD1, TMX2, CDKN2A, COPS9, ARF4, COPE, AZIN1, SLC4A8, TMEM125, PGAP3, FKBP1B, PGRMC1, PPIL3, RAB31, TFDP2, VBP1, PCSK1N, ACAT1, PRKDC, AHCTF1, TM9SF2, C3, PLK2, DNAJC9, KLC1, TSR1, PAICS, LILRB3, ACTA1, ZHX3, R3HDM4, ATP6V0E2, SRP9, APBB2, NCOR2, PNMA1, ZNF48, HRAS, LRCH4, RCHY1, NACAD, ATP2A2, TMEM151A, FAM229B, PAM, ISCA1, UBE2F, ENOPH1, SEC22C, UQCRC1, UBA52, CCKBR, SOCS2, RNF139, CMAS, RABL2A, UBTD2, MFSD2A, ATP6V0C, ARTN, TIMM9, TOMM70, ANKRD33B, GMNN, TNFRSF10C, ABL2, TM2D3, PRKRA, SRI, GTF3A, PPHLN1, PSMD14, NDUFA9, ZNG1B, HSP90AB1, RO60, ATP6AP2, FCN1, SLC27A1, SRSF1, PAK1IP1, ILF2, MCUB, TSHR, CPAMD8, DRC9, TOR4A, RMND5B, GALC, TPGS2, RIMBP3B, AIDA, TACC1, P4HA1, STAT1, MANF, ALDOA, OTUD3, PAF1, ANKRD65, TPST1, CLDND1, SPARC, PRELID3A, CFAP20, GSTM4, RBM39, CAP1, CX3CR1, NOL7, POU3F2, FAR1, GDI2, TMCO1, CSRP2, FBXO22, LDHB, CLNS1A, TPM2, SYNGR3, CHD3, NME4, SPATS1, RIMBP3C, HBA1, THOC7, DDX19B, VPS33A, CDK1, GRIA2, GFAP, SSBP3, MSTO1, SLC35A1, EEF1E1, OCIAD1, OR14C36, FBXO9, NFIL3, NETO1, PQBP1, PLRG1, C19orf33, RBM12, DCK, APOO, UTP3, TRIM37, PDCD2L, HPRT1, NSL1, EMC2, WASHC5, CCDC181, NIF3L1, DMTN, RAB6A, SRM, CYRIB, GALNT12, RTN3, FEZ2, EED, PPP1CC, HAT1, ABTB3, SCIN, PHF12, CERS5, H3C7, PPIH, MXI1, FOXE1, ZNF708, GLUD2, SLC18A1, EIF4EBP1, GRIA3, ZNF680, HSDL1, YPEL5, MDH1, NPEPPS, EIF4A3, UBQLN2, BEND6, GNAI1, SPC25, NLRP14, IFT38, DYNC1LI1, SRD5A3, TAB2, DENND10, AHNAK2, CARMIL2, ZFP82, MEMO1, KHDC4, SF3A1, TMEM183A, TRIR, LIMS1, SIGLEC6, NIPSNAP3B, RHOA, CCSAP, R3HDM2, PPM1G, GKAP1, SNRPB, RSL1D1, PCLAF, ACTL6A, MTX3, C1orf122, EIF4A2, DFFA, PGAM5, VMP1, SLC2A1, OR2T1, KPNA2, NDUFB9, B3GALNT1, MTO1, OR5AU1, NGEF, RAP1GDS1, C1orf53, SDHAF3, TIMM21, GABARAPL2, SLC22A1, H3C13, UBE2A, RAB24, AP2S1, NMD3, BARX1, TARDBP, TCP1, CHMP3, TRIM58, LAMTOR1, OR6Q1, KCTD18, PPP1R3F, NIPA2, KYAT3, FAM216A, MMADHC, BBS2, MAF1, ARL6IP5, BRAF, CCT6A, RAB18, KCNMB4, CZIB, TVP23B, DNAJB6, ACSL4, MORN1, CARS1, MARCHF11, TSNARE1, NPL, SPRR2F, ASPH, GNB1, SPAG16, MRFAP1L1, CCNJ, PGK1, ILF3, PRKAR2B, PF4V1, JPH1, FAM43B, PRDX3, CENPS-CORT, RTN4R, NNMT, NAE1, SAPCD2, CMPK1, AGPS, UNC50, VDAC3, ZNF91, BNIP3, CDH23, NFU1, DNPEP, GAPDH, TM2D2, ITM2C, FAM13C, CCNH, H3C15, HEPACAM2, SRP54, CHN1, PTGR1, SERPINB6, STK17A, MRPS7, CCDC107, TBC1D3H, LIMA1, POLR2J3, CACYBP, UAP1L1, ALAS2, DPM1, LAGE3, CDK5, PABPC4, AFG3L2, CWC15, GGPS1, CMBL, MAPRE1, NSF, PAK1, TAF7, MRPS18C, NTSR2, PAPOLA, SSX1, VTI1B, SNRPE, TUBB4A, PARP1, CD1E, CAMLG, DLD, MRM3, CCNG2, PFN2, PITPNC1, PSIP1, ECRG4, SPP1, GSN, BPNT2, SUB1, SFPQ, MRPL2, PRDX2, PPM1B, PDE9A, TRMT6, AQP12A, NAA35, SNX4, TMEFF2, TUBB4B, DKC1, TDP2, DBI, GNL2, HSP90AA1, RB1CC1, C10orf53, OR2C1, ALG5, MRPS35, CHID1, RAPGEF3, SEC31A, CAPRIN1, MAP3K19, EWSR1, H2BC3, SPATS2L, STK11, FOLH1, FAM193A, TIMMDC1, NEK11, FABP7, SH3RF2, TBCB, PRIM1, UBA2, LDHA, MRPL36, C8orf76, IFIT1, MLF1, STX12, ENY2, HLA-DRB4, RAD51AP1, MRPL3, DNALI1, C19orf25, STAMBPL1, FLOT1, ADAMTSL4, EDA, RMND5A, QDPR, CSNK2A2, PPBP, TRPV4, TCTN3, CLPX, ARMC1, RECQL4, SMARCA4, PLS1, UCHL5, PSMD12, ZNF628, WDR47, SMIM15, SPCS2, NOP56, KRTAP20-2, SERPINE2, DEF6, CCNA2, PPP2R3C, HNRNPA1, RBM15, IRS2, CYCS, HSPA12A, PYGL, MDH2, ARL4A, TOLLIP, CEP120, FITM1, NIM1K, GFER, C1GALT1, NUDT11, NOMO1, ADSS2, ITPRID2, CNNM2, NASP, C1S, COG5, SLU7, TSR3, BTG1, MAP7, SCAF1, ITFG1, NAPSA, CCDC167, MKRN1, METTL9, RSU1, RPE, P2RX2, TRAPPC1, SEPTIN8, ACTR10, NFX1, BAMBI, PTGES3, CCP110, UBE2NL, PTDSS1, LAP3, PTS, SPRYD7, MST1R, LRPPRC, AMPD3, GDE1, AFG2B, NDUFB3, HSD17B7, MRPL22, NAA10, RAB7A, NPTN, PPIF, ARL5A, TRNAU1AP, GCNT2, CS, POLR1E, BNIP1, AMD1, FXYD2, SNX13, MRPS5, SS18L2, HSPA5, LAMTOR3, PEX6, SOBP, BCKDK, TOMM5, MOB4, PTH1R, GCA, DNAJB9, TBC1D7, LSM14A, SLCO5A1, NGRN, BZW1, RABEPK, MAPK6, MPHOSPH6, TMEM59L, RABIF, SIAH1, GPD1L, MRPS9, ZDHHC8, COPS3, CDO1, C19orf44, GNPDA1, NOP58, SLC1A3, UNC119B, UBE2S, SNF8, CDKN3, SRSF3, TSPAN13, LSM5, AMMECR1, RPN2, MIMS2, C9orf40, TMTC1, PSMD10, RTN1, RRP36, PCMT1, ELL2, PTPMT1, PDCD6, ZNHIT3, PDE6D, LGALS9, FAM32A, TENT5C, TBCA, SCP2, NIPSNAP2, SCCPDH, SRXN1, SOD1, MTHFD1, MBOAT2, NISCH, TAF11, MBD2, RNF182, RNF126, CPO, KRTAP10-5, FPGS, RAB3GAP2, ATP5F1A, WLS, PPP1R15B, SH3GLB1, CXXC5, ZNG1F, ECI2, ACTC1, ATP6V1E1, OSGEP, GPR26, PDCD10, SON, APTX, H3C8, LSM1, GET1, NCOA4, MAPK9, SERF1B, DOK4, BUB3, RCN2, ELP6, BFAR, SIAE, TSFM, MICU2, H4C8, LRRC40, HIF1A, IL32, FEZ1, MRPL4, FAM120C, NUP35, PHLDA3, DCTD, RNASE9, MRPL12, LRRN1, SCG3, H4C2, GPR183, DIRAS3, TUBA4A, GON7, SCOC, PHB2, XPOT, HMCES, KLF8, IL10RB, STEAP1, DNAJA4, FOXL2NB, PTGER3, VDAC1, CCDC88A, NDUFS6, SPARCL1, MTRR, TMEM220, IPO13, WWC2, EFR3A, POLR3E, SLC25A4, DDX41, MRPL47, MNAT1, NFYB, DKK3, MIS18A, YWHAZ, LMO4, COX11, KRTAP10-2, PUM1, GYPC, HNRNPH2, PDK3, TKTL1, CYP1B1, RNF175, CHML, PSRC1, LYRM4, STMN1, TRUB1, GGH, ARPC1A, STRAP, PCDH10, R3HCC1, ACSM2A, ECE1, DNAJC19, MIB1, POLR3F, CAMK1D, MOAP1, PPP1R12A, KLK3, ENSA, CEP43, RABEP1, IFNAR1, SERF1A, BOD1, RAB2A, CMSS1, AIG1, LSM4, CD8B, URI1, HPS3, ARHGAP19, UBA5, TUFM, CREM, KCNG4, FHL1, YEATS4, KLK8, TTC1, PDHB, PRTFDC1, TP63, SSNA1, EDARADD, DGAT2, KDM1A, OAZ1, YPEL3, ADSS1, SMARCA1, SCRG1, DEGS1, PIP4K2A, CYP51A1, CMPK2, HSPA13, GAS1, MAGEE1, SLC25A39, H2AC12, NARS1, GALP, TAF9, HNRNPR, NUDT1, CENPU, ZNF563, IDS, RBM3, EIF3I, PHEX, ZNF761, TRAPPC12, CRIPT, AGR2, DMRTC1B, TMEM217, PRC1, DNAJC7, RCCD1, SETD4, PDSS1, NOP16, AGFG1, CDC42SE1, TMA16, CTNNA2, CSNK1G3, RAD51C, LRRC8D, EHBP1, ACTR3B, MLLT11, SDCBP, GLI3, FERMT2, CDKN2D, SHISA5, RGMA, ACTR3, PDHX, SPRY2, DDX39A, INPP1, GDPD5, MTX2, NGDN, MARK3, RAB4A, MAPKAP1, BLOC1S2, GPR137B, LSM2, RAN, PARK7, CGNL1, DYNC1I2, TTC39B, PEX2, TUBB3, ZNF496, KIZ, PDIA3, FGFR3, GSX2, FAM185A, EPRS1, PIAS1, MATR3, HBG1, COPS6, PDPN, STOM, CKAP5, SGO2, FITM2, TIAL1, OR13H1, NAP1L5, PICALM, ENDOU, NUDT9, FOXN1, ATP6V0D1, PEBP4, BCAT2, RGS2, PLAT, AP3S1, CYS1, RTN4, VIPR1, RUFY3, SP3, KCNF1, HELT, C1orf21, SSBP1, STXBP3, VIRMA, PGM1, TOMM34, PGAM4, SNCA, MYLIP, SMC3, TBX5, TNIK, RAB1A, ARMC10, HMGN4, GOT2, PTN, SEBOX, DSTN, ASCC2, TRIM55, SEC62, HERC4, NKIRAS1, TSPAN3, MEA1, SMC4, PIGX, VMO1, RTKN, ST3GAL5, ZNF830, CLPTM1, CRYAB, NOL8, PARL, AHCYL2, LONP1, ABHD17B, SLC25A28, PSMC2, CYP2D6, PSME3, FIBP, PLD6, SLC26A7, MTA2, CCNB2, HNRNPM, ANAPC7, MSL3, SDF2L1, TMSB4Y, SERINC1, PHKB, H2AZ1, CPZ, UBAC2, FYN, NLE1, LSM7, LLPH, CREBL2, TMF1, RSPRY1, CYP4A11, KCNQ3, KRTAP5-2, AIFM1, KRTAP4-1, RSPH6A, TCEAL3, BACC1, AATF, NELFE, SMU1, ACTN1, GAP43, ZYX, FZD7, USP33, PPM1A, FKBP8, MAP3K7, PIAS2, BPIFA1, UBE2C, PSAP, USP1, PSMD4, UCK2, RALB, TCEAL7, GLMN, C8G, MED12, GNB5, RTCB, MSANTD3, IGFBP2, VAMP5, H2AC15, MORF4L1, PPP2CA, SNX3, OARD1, IWS1, SLC30A9, C1QTNF5, SMAD7, ARHGEF4, GPKOW, UBE2R2, UBE2J1, MZT1, MYCT1, MGRN1, GTF2F2, BTBD1, CCZ1, RNF14, PTPRO, FASTKD3, RASSF1, CMIP, NSMCE4A, ADGRG2, CHMP1B, SLC39A6, DYNLL1, YIPF3, MTERF4, SIAH2, SLC8A3, GDAP1L1, PGAP6, MAPT, RBMX, KCTD9, ZKSCAN2, HDAC9, TXNDC15, KTI12, TMEM176B, DDX24, MRPL37, NOMO3, NCKAP1, FUS, PRPF38B, FST, ABHD17A, BMP2K, HNRNPDL, GPM6A, GK, SLC18A3, AKIRIN2, ZCCHC4, SLC12A2, EGLN1, ICE1, HSPA4, SLC25A25, RPUSD3, TLK2, NQO2, PON2, NSUN3, DDX23, DNAJC21, CDV3, DMKN, DIO1, NDUFV2, CHAMP1, TIMM22, VSIG2, PPL, SPAG8, YAP1, ANAPC13, AGGF1, IVD, CTHRC1, IFRD1, EIF2AK1, EMP3, KCNQ2, CCT3, RAB28, DUSP15, USP38, ARHGAP8, AMZ2, ALDH9A1, LRRN2, IDH2, TATDN1
